Paper: PMC2425477
Source: Rummagene, which extracts columns of genes from supplementary tables. Genes are given as human symbols even where the study used another organism, and not in the table's order.

Column: gkn161.nxml--SH2-containing_proteins
Caption: number of interactions involving them have been reported in the literature. As seen in **Table 3**  Overlap between SMALI-predicted SH2-ligand interactions and those listed in PPI databasesSRCLYNABL1FYNCRKCRKLGRB2GRAP2PIK3R1PTPN11VAV1SHC1
Genes (12): ABL1 CRK CRKL FYN GRAP2 GRB2 LYN PIK3R1 PTPN11 SHC1 SRC VAV1
